Source: Rummagene, which extracts columns of genes from supplementary tables. Genes are given as human symbols even where the study used another organism, and not in the table's order.

Genes (160): CLSTN1, CCN1, ANXA5, IQGAP1, PSMD14, YWHAE, FLNA, VCL, MSN, CST3, C1QTNF3, EDIL3, LMNA, IL6ST, PSME1, APLP2, PSMD11, AXL, ANOS1, AGRN, CLTC, TFRC, PPT1, KPNB1, TCP1, PSMA2, PTX3, PLTP, PLAT, PSAP, TLN1, CDH13, CTSD, NRP1, LOXL2, MET, CCN2, PRKCSH, DAG1, MFGE8, ACTN4, SOD1, PSMD2, PTPRS, ACTN1, TPT1, TGFBI, YWHAZ, ALDOA, GPI, EZR, HSPH1, CLIC4, PTPRF, ANXA1, ECM1, CTSL, IGFBP1, LDHA, MMP1, YWHAB, HTRA1, COL18A1, VCP, L1CAM, SPTAN1, CDH4, LDLR, HSPA8, HSPG2, LAMC1, IGFBP4, COL1A2, COL5A1, SFN, HNRNPK, EHD1, PDIA3, PVR, PPIA, VASN, VIM, TNC, NPC2, ANXA2, LASP1, ACTA1, LOX, COL12A1, APP, CTSC, MMP14, P4HB, TIMP2, SERPINE1, HSP90B1, ENO1, STC1, PPIB, CD44, TINAGL1, TIMP1, PTPRK, LGALS1, YWHAQ, LOXL4, FMOD, COL6A1, H4C1, THBS1, GAPDH, IGF2R, PSMA7, YWHAG, FAM3C, SEMA7A, FKBP1A, ITGB1, GGH, CTSZ, PSME2, MATN2, B2M, LAMB2, CSF1, MYH9, SDC4, YWHAH, PKM, FN1, PAM, HSP90AA1, QSOX1, CCDC80, PLOD1, FLNC, COL2A1, CTSB, WDR1, CAPZA1, SERPINB6, SERPINH1, NUCB1, SERPINE2, G6PD, TMSB4X, CDK1, PSMA5, CNTN1, NME2, IGFBP7, DKK1, PSMA3, PXDN, CPE, PLEC, LGALS3BP, HSP90AB1, COL1A1, LAMA5
Column: mmc1.docx-0-Gene
Caption: Supplementary material

Paper: PMC4644255
